Paper: PMC3075800
Source: Rummagene, which extracts columns of genes from supplementary tables. Genes are given as human symbols even where the study used another organism, and not in the table's order.

Column: v1.xml-Table_1-Nearest_Gene
Genes (8): SH2B3, LDLR, PHACTR1, MIA3, PCSK9, WDR12, HNF1A, MRAS
